Paper: PMC4366044 (part 1 of 2)
Gene lists read by software from the paper's tables and supplementary files (Rummagene). Names were converted to human gene symbols, whatever the organism studied; row order is not kept.

Column: pone.0119765.s001.xls-Sheet1-Gene_Symbol
Caption: fold change and false discovery rate of p < 0.05 (Fig. 3, Table 1, **S1 Table**)  Differentially expressed genes of kidney cancer from Saudi patients; comparison of the genome-wide expression of kidney cancer with normal kidney tissue revealed 1478 differentially expressed genes, 852 up-regulated and 483 down-regulated, with ≥ 2 fold change and false discovery rate of p < 0.05.(XLS)  Click here for additional data file
Genes (1404): ABAT, ABCA4, ABCG1, ABCG2, ABHD11, ABO, ABTB3, ACAA1, ACADSB, ACOT11, ACOT12, ACOT7, ACOT9, ACOX1, ACP5, ACSF2, ACSL5, ACSS2, ACTN1, ADA2, ADAM12, ADAM17, ADAM19, ADAMDEC1, ADAMTS15, ADAMTS16, ADAMTS2, ADAMTS3, ADAMTS4, ADAP2, ADGRA2, ADGRF3, ADGRL4, ADIPOR2, ADM, ADM2, ADNP2, ADORA1, ADORA3, ADPGK, AEBP1, AEN, AFAP1L1, AFMID, AGMAT, AGPAT5, AGXT2, AHCY, AHNAK2, AIF1L, AKAP6, AKIP1, AKR1B10, AKR7A3, AKR7L, ALB, ALDH1L1, ALDH2, ALDH4A1, ALDH6A1, ALDH7A1, ALDOB, ALPK3, ALYREF, AMBP, AMDHD1, AMN, AMOTL1, ANGPT2, ANK2, ANKRD13A, ANKRD2, ANKRD29, ANKRD44, ANKRD50, ANLN, ANO1, ANO2, ANO4, ANOS1, ANP32B, ANTXR1, ANXA1, ANXA9, AOAH, AP1S2, AP3S1, APBB2, APCDD1L, APEX1, APLNR, APOBEC3B, APOBEC3D, APOC1, APOE, APOL1, APOLD1, APOM, AQP11, AQP2, AQP3, AQP6, AQP7, AR, AREG, ARHGAP11A, ARHGAP15, ARHGAP17, ARHGAP18, ARHGAP21, ARHGAP25, ARHGAP31, ARHGAP6, ARHGDIB, ARHGEF10, ARHGEF6, ARID2, ARID5A, ARL15, ARL5B, ARMCX6, ARRB2, ARSB, ARSI, ASAP1, ASPDH, ASPM, ASS1, ATAD2, ATF4, ATF7IP, ATG12, ATG4B, ATOSA, ATP1A1, ATP5IF1, ATP5PD, ATP7A, ATP8A1, ATP8B1, AUTS2, AZI2, B3GNT3, B3GNT5, B4GALT6, BAIAP2L1, BAIAP2L2, BAZ1A, BBS7, BCAP29, BCAT1, BCL2, BCL2A1, BCL2L11, BCL6B, BFAR, BHMT2, BICD1, BICDL1, BIN1, BKGD, BLM, BMP2K, BMP7, BMPR2, BOD1L1, BRCA2, BRINP3, BRWD3, BST2, BTBD10, BTK, BTN3A1, BTN3A2, BUB1, BUB1B, C18orf21, C18orf54, C1QB, C1QTNF3, C2CD3, C4orf46, C5AR2, C8orf76, C9orf72, C9orf85, CA4, CA8, CABP1, CACNA1C, CACNA2D3, CACNB2, CACUL1, CALB1, CALD1, CALU, CAMK1D, CAMK2D, CAMSAP1, CARD8, CASP1, CASR, CAST, CAV1, CAV2, CBL, CBLB, CBLL1, CCDC110, CCDC15, CCDC181, CCDC34, CCDC50, CCDC80, CCDC85A, CCL2, CCNA2, CCNB2, CCND1, CCNE2, CCNT1, CCP110, CCSER1, CD164L2, CD180, CD2, CD200, CD34, CD3G, CD4, CD84, CD86, CD93, CDC37, CDC42SE1, CDCA2, CDCA7L, CDH11, CDH3, CDH5, CDHR2, CDK13, CDK17, CDK2AP1, CDKN1A, CDKN1C, CDKN3, CDON, CEL, CELF2, CELSR1, CENPF, CENPK, CENPU, CENPV, CEP152, CEP20, CEP295, CEP55, CERKL, CES1, CGN, CHAD, CHDH, CHEK1, CHKA, CHL1, CHMP5, CHN1, CHORDC1, CHSY1, CIP2A, CKS2, CLCN5, CLDN10, CLDN16, CLDN19, CLDN3, CLDND1, CLEC1A, CLEC7A, CLGN, CLIC2, CLIC5, CLMP, CLNS1A, CMTM3, CNOT2, CNOT4, CNTN1, COA3, COL1A1, COL1A2, COL3A1, COL6A3, COL8A1, COLGALT1, COPS2, CPA3, CPN2, CPNE2, CPNE6, CPOX, CPSF4L, CRABP1, CRB2, CRHBP, CRNN, CRYAA, CRYBG3, CRYL1, CRYM, CSDC2, CSF3R, CSGALNACT1, CSNK1E, CSTF2T, CTSB, CTSH, CTSS, CTSV, CUL1, CWC15, CXCL10, CXCL9, CYBA, CYP17A1, CYP24A1, CYP2B6, CYP4A11, CYP4F11, CYP4F2, CYP4F3, CYP8B1, CYRIA, CYS1, CYSLTR1, CYTIP, CYYR1, DACH1, DAO, DCHS1, DCK, DCLK2, DCLRE1B, DCPH1, DCTN4, DCXR, DDB2, DDC, DDHD1, DDX25, DDX60, DDX60L, DENND2C, DENND5A, DEPDC5, DGCR6, DGKI, DHDH, DHRS11, DHRS4, DHRS4L2, DHX36, DIAPH2, DIO1, DIPK2A, DIPK2B, DIRAS2, DLL1, DLL4, DLX5, DNAJB6, DNAJC12, DNER, DNMT1, DNMT3L, DOCK10, DOCK2, DOCK4, DOCK5, DOCK6, DOCK8, DOCK9, DOP1B, DPEP1, DPP6, DPY19L1, DPYSL3, DRGX, DSN1, DTL, DTX1, DUSP10, DUSP4, DUSP9, E2F8, EBF1, EBF2, ECE1, ECEL1, ECHDC3, ECHS1, EDA2R, EDIL3, EDNRA, EGF, EGFR, EGR2, EGR3, EHHADH, EIF1AD, EIF2AK2, EIF2AK4, EIF2S2, EIF4B, ELF2, ELF4, ELF5, ELK3, ELMO1, ELMOD1, EML1, EMP1, EMSY, EMX1, ENC1, ENPP6, ENPP7, ENTPD1, ENTPD8, EOGT, EPB41L2, EPB41L4A, EPB41L5, EPHA3, EPHX2, EPS8, ERGIC2, ERH, ERI3, ERO1A, ESAM, ESCO1, ESCO2, ESPN, ESRRB, ETNK2, ETS1, EVPL, EXOC3L2, EXOSC2, F11, F2RL1, FABP1, FABP6, FADS2, FAM111B, FAM13A, FAM13B, FAM167A, FAM171A1, FAM174A, FAM20A, FAM216A, FAM47E, FAM53B, FAM76B, FAM89A, FANCI, FAP, FAR2, FBL, FBN1, FBP1, FBXO32, FCAMR, FCGR1A, FCGR2A, FCGR3A, FCRLB, FER1L6, FERRY3, FGF1, FGF14, FGF3, FGFR1, FGFR4, FHL1, FILIP1, FKBP10, FKBP1A, FKTN, FLI1, FLRT3, FLT1, FMNL2, FMNL3, FN1, FNBP1, FNDC1, FNDC11, FNIP1, FNTB, FOXJ1, FOXM1, FOXN3, FOXP2, FPR3, FREM2, FRMD1, FTCD, FTSJ3, FUT3, FUT6, FXR1, FXYD2, FYB1, G2E3, G6PC1, GAB2, GABRA2, GALNT1, GAPT, GASK1B, GATD3, GBP5, GDA, GDPD5, GEM, GEMIN5, GGH, GGTA1, GIMAP4, GINS2, GIPC3, GIT2, GJA1, GJB1, GJC1, GLDC, GLIPR2, GLTPD2, GNG10, GNG11, GOLGA5, GP2, GPBP1, GPC5, GPD1, GPM6B, GPNMB, GPR183, GPR21, GPR4, GPR65, GPRIN3, GPSM2, GPT, GPX3, GRAP, GRK3, GRTP1, GSAP, GSTA3, GSTM3, GUCY1A2, GXYLT2, GYG2, H2AC13, H2AC20, H2AZ1, H2BC12, H3C10, H3C11, H3C6, H3C8, H4C6, HADH, HAO2, HAPLN4, HAUS1, HAUS6, HDGFL3, HECW1, HEG1, HERC1, HEY1, HIBCH, HLA-DQA2, HLA-DQB1, HLA-DQB2, HMG20A, HMGCL, HNF1B, HOGA1, HOXA7, HPD, HPS3, HRG, HS3ST6, HS6ST2, HSD17B10, HSD17B14, HSPA12A, HSPG2, HUS1, ICAM2, IDO1, IFI16, IFI44, IFI44L, IFIH1, IGF1, IGFBP2, IGSF11, IGSF6, IKBIP, IL10RA, IL17RB, IL18, IL2RA, IL2RB, IL3RA, ILDR2, ING3, INHBA, INHBB, INPP4B, INSM2, IQCB1, IQGAP1, IRAG1, IRAK4, IRF2BP1, IRS2, IRX1, IRX2, ITGA4, ITGA5, ITGA6, ITGA9, ITGAM, ITGAX, ITM2A, ITPRIPL2, JAG2, JAK2, JAM2, JAM3, JAZF1, JCAD, JOSD1, JUNB, KCNC3, KCNE4, KCNH6, KCNJ1, KCNJ10, KCNK5, KCTD13, KDM3A, KHK, KIAA0040, KIAA1143, KIAA1328, KIF11, KIF18A, KIF1C, KIF20A, KLF3, KLF7, KLHDC7A, KLHL13, KLHL14, KLK7, KLK9, KLRD1, KLRK1, KMT2C, KMT5A, KNG1, KNTC1, KRR1, L1CAM, LAD1, LAMA3, LAMA4, LAMC1, LAMTOR5, LCOR, LCP2, LEF1, LEMD3, LETM2, LGALS9, LHFPL2, LHFPL6, LHPP, LHX1, LHX5, LILRB4, LIN7C, LIX1, LLGL2, LLPH, LMBR1, LMNA, LMO1, LOX, LOXL2, LRP2BP, LRRC19, LRRC2, LRRC9, LRRFIP1, LSG1, LTBP2, LTN1, LY96, LYN, LYPLA2, LYSMD2, LYZ, MAB21L4, MAGI1, MALL, MAML3, MAN2B1, MANBA, MAP1B, MAP2, MAP3K20, MAP3K8, MAP4K5, MAP7D3, MAPK4, MAPRE2, MASTL, MATCAP1, MBNL1, MCAM, MCAT, MCTP1, MCU, ME1, MED10, MED13L, MED28, MEF2C, MEF2D, MELTF, MERTK, METTL4, MFAP3, MFAP3L, MFAP5, MFSD12, MGP, MICA, MICOS10, MILR1, MIOS, MIOX, MIPEP, MIS18BP1, MISP, MKI67, MLKL, MMD, MME, MNDA, MOGAT1, MORC4, MOSPD2, MPEG1, MPST, MPZL3, MR1, MRAP2, MRFAP1L1, MRGBP, MRGPRF, MRPL36, MRPS10, MS4A4A, MS4A7, MSR1, MSRA, MST1, MT1E, MT1G, MT1HL1, MTCP1, MTNR1A, MTURN, MUC13, MUC15, MXD1, MYADM, MYBL1, MYCT1, MYH9, MYL3, MYLK3, MYO1F, MYO5A, MYO7B, MYOM3, MYRIP, MYSM1, NAA25, NAF1, NAPSA, NAV1, NCALD, NCAPG, NCF1, NCF2, NCOA3, NCOA7, NECAB1, NECAP1, NELL1, NEMF, NEMP1, NETO2, NEXN, NFATC2, NGEF, NHEJ1, NIBAN1, NIPAL2, NMD3, NMI, NOL8, NOM1, NOS1, NOX4, NPAS2, NPAT, NPB, NPC1, NPHS1, NPHS2, NPR3, NPRL2, NRG3, NRK, NRP2, NRXN3, NSMAF, NTN4, NTRK2, NUCB2, NUP155, OAS2, OBSL1, OCIAD2, ODC1, OGFRL1, OLFM4, OLFML2B, OR51E1, OSBPL11, OSBPL6, P2RX7, P2RY14, PACRGL, PACSIN2, PACSIN3, PADI2, PAG1, PAH, PAK1IP1, PALM2AKAP2, PALM3, PALMD, PAMR1, PAPLN, PAPPA2, PAQR5, PAQR7, PARP14, PARP8, PARVB, PATL1, PAX8, PBK, PBX3, PC, PCDH12, PCDH17, PCDH18, PCDH9, PCDHB5, PCF11, PCK1, PCNP, PCOLCE2, PCSK1N, PCYT2, PDE1A, PDE1C, PDGFD, PEA15, PECAM1, PELO, PEPD, PEX11G, PGAP3, PGM2, PGPEP1, PGRMC2, PHF21A, PHKA1, PHLDA1, PHTF2, PIAS1, PICK1, PIEZO2, PIGR, PIK3C2A, PIK3R3, PILRA, PIPOX, PKLR, PLA2G7, PLA2R1, PLAC8, PLAU, PLAUR, PLCB2, PLEK2, PLEKHA6, PLG, PLK2, PLK4, PLPP1, PLPP4, PLPPR1, PLSCR1, PLVAP, PLXDC1, PLXNC1, PLXND1, PM20D1, PNKD, POLK, POLR2L, POP4, POPDC1, POSTN, POT1, PPARG, PPCS, PPP1R12A, PPP1R1A, PPP2R3C, PPWD1, PRAP1, PRC1, PRDM1, PRELID1, PREX1, PREX2, PRKAG2, PRKCH, PROC, PRODH, PRODH2, PROX1, PROZ, PRR11, PRR13, PRRX1, PRTFDC1, PSAT1, PSMD13, PTCHD4, PTGDS, PTGFR, PTGS1, PTH1R, PTP4A3, PTPN22, PTPRC, PTPRE, PTPRO, PXDN, PXMP2, QDPR, QPRT, QSOX1, RAB11FIP3, RAB29, RAB2B, RAB31, RAB38, RAB6B, RAB9A, RAD23B, RALGAPA1, RAMAC, RAPGEF1, RAPGEF4, RAPGEF5, RAPH1, RARB, RASD2, RASGRF2, RASGRP1, RASIP1, RASL11A, RASL11B, RASSF10, RASSF2, RASSF3, RASSF5, RASSF6, RBBP6, RBBP8, RBM48, RBP4, RBP5, RCOR1, REC8, REEP3, REEP6, REN, RFC4, RFLNB, RFTN2, RGCC, RGS1, RGS5, RHOJ, RIC1, RIMKLB, RIMOC1, RINT1, RIPK2, RNF125, RNF169, RNF183, RNF186, RNF217, RNF43, ROBO1, ROCK1, RPAIN, RPL6, RPLP0, RPRML, RPS14, RPS19, RPS27, RSAD1, RSL1D1, RTP4, RUNX1, RUNX1T1, RXFP3, S100A14, S100A8, S1PR1, SALL3, SAMD9, SAMD9L, SAMHD1, SASS6, SAT2, SBK1, SCD, SCN2A, SCN7A, SCNN1B, SCNN1G, SCRN2, SCTR, SCYL3, SDC1, SDC2, SDF2L1, SEC22C, SEC24D, SELPLG, SEMA3F, SEMA4A, SENP1, SERPINA4, SERPINA5, SERPINA6, SERPINB9, SERPINH1, SET, SFRP1, SFRP2, SFXN2, SFXN5, SGPP1, SH2B3, SH3PXD2B, SHE, SHISA3, SHMT1, SIK1, SIM2, SIPA1L2, SKA3, SLC10A7, SLC12A1, SLC12A3, SLC13A2, SLC13A3, SLC15A1, SLC15A2, SLC16A6, SLC19A3, SLC1A4, SLC20A2, SLC22A11, SLC22A12, SLC22A6, SLC22A7, SLC22A8, SLC23A1, SLC24A1, SLC25A10, SLC25A33, SLC25A40, SLC28A2, SLC29A4, SLC2A2, SLC2A3, SLC2A4RG, SLC30A2, SLC34A1, SLC34A3, SLC36A2, SLC37A1, SLC37A2, SLC38A1, SLC38A4, SLC39A4, SLC39A5, SLC41A2, SLC43A3, SLC47A2, SLC51B, SLC5A12, SLC5A2, SLC60A1, SLC6A19, SLC7A9, SLC9A3, SLC9A7, SLCO2A1, SLCO3A1, SLFN11, SLFN13, SLITRK2, SMC2, SMC4, SMN1, SMPDL3A, SMTNL2, SMURF1, SMYD2, SOD1, SORBS1, SORCS1, SORD, SOSTDC1, SOX5, SP110, SP5, SPAG5, SPARC, SPARCL1, SPATA18, SPCS2, SPECC1, SPIRE1, SPMIP4, SPN, SPNS2, SPOCK2, SPRED2, SPRY1, SPRY3, SPRY4, SRFBP1, SSPN, SSX2IP, ST6GALNAC2, ST8SIA4, STAG2, STAMBPL1, STARD9, STAT4, STIL, STING1, STK17B, STK39, STOX1, STRA6, STRIP2, STS, STX11, SUCLG1, SUCNR1, SULF1, SUSD4, SWAP70, SYN2, TACSTD2, TAF12, TAF1D, TAGAP, TARP, TASOR2, TBC1D20, TBC1D2B, TBX15, TBXAS1, TC2N, TCF21, TCF4, TCIRG1, TCL1A, TCP11L2, TDO2, TECR, TENM2, TENT4A, TES, TET2, TFAP2B, TGFB2, TGFBI, TGFBR3, THAP10, THBS2, THEMIS2, TIMD4, TLE1, TLE3, TLR4, TLR6, TM6SF1, TM6SF2, TMC7, TMCC1, TMED6, TMEM131L, TMEM132E, TMEM140, TMEM144, TMEM150A, TMEM154, TMEM174, TMEM177, TMEM178A, TMEM207, TMEM209, TMEM217, TMEM243, TMEM248, TMEM255B, TMEM263, TMEM45B, TMEM52B, TMEM60, TMEM82, TMIGD1, TMOD2, TMPRSS4, TMT1B, TMTC3, TNFAIP3, TNFRSF10B, TNFSF13B, TNNT2, TOP2A, TOPBP1, TOPORS, TOX, TP53I11, TPM2, TPX2, TRA2A, TRAF5, TRAK1, TREM2, TRIM22, TRIM4, TRIM51, TRIM59, TRIM71, TRPC1, TRPM6, TSHZ2, TSKU, TSPAN33, TSPAN5, TSPAN8, TSPYL2, TST, TTC36, TTC38, TTK, TUBAL3, TUBGCP4, TXNDC16, TYRO3, TYROBP, TYRP1, U2AF1, UBE2C, UBR7, UCHL1, UGT1A1, UGT2B28, UGT3A2, UMOD, USO1, USP3, UTP20, VASH1, VCAN, VGLL1, VIL1, VIM, VSIG1, VTCN1, VWF, WBP11, WDR76, WFDC1, WIPF1, WNK4, WNT9B, WT1, WWC3, XPNPEP2, XRCC1, XRN1, YBX3, YEATS2, ZBTB11, ZBTB21, ZBTB35, ZC2HC1A, ZCCHC2, ZCCHC7, ZDHHC2, ZEB1, ZFHX3, ZFP36, ZHX1, ZMYND8, ZNF107, ZNF136, ZNF143, ZNF146, ZNF215, ZNF217, ZNF230, ZNF253, ZNF267, ZNF292, ZNF320, ZNF345, ZNF347, ZNF366, ZNF394, ZNF426, ZNF431, ZNF432, ZNF484, ZNF486, ZNF506, ZNF528, ZNF532, ZNF543, ZNF558, ZNF570, ZNF605, ZNF675, ZNF680, ZNF681, ZNF716, ZNF724, ZNF730, ZNF738, ZNF75D, ZNF791, ZNF800, ZNF805, ZNF850, ZNHIT6, ZSCAN31, ZSWIM6

Column: pone.0119765.pdf-0-Gene_Symbol
Genes (19): ANKRD13A, ANKRD2, BLM, CALB1, DIPK2A, EGFR, ESCO1, FOXM1, GLTPD2, ITGA6, KCNJ1, NPHS2, NTRK2, S100A8, SLC12A3, SPN, TDO2, TOPBP1, UMOD

Column: pone.0119765.s002.xls-Sheet1-Gene_Symbol_GSE781
Caption: EGFR in our CEGMR dataset and GEO dataset is confirming our finding (Table 2, **S2 Table**)  Differentially expressed significant genes of kidney cancer from GEO retrieved data; expression profiling revealed 876, 1200 and 1258 differentially expressed genes for GSE781, GSE6344 and GSE7023 respectively, with ≥ 2 fold change and false discovery rate of p < 0.05.(XLS)  Click here for additional data file
Genes (832): A1CF, ABAT, ABCA8, ABCB1, ABCC3, ABCC6, ABCD3, ABCG1, ABHD10, ABHD14A, ABHD6, ACAA1, ACAD8, ACADM, ACAT1, ACKR1, ACKR3, ACO1, ACO2, ACOT13, ACOX2, ACP3, ACP5, ACSF2, ACSL1, ACSM3, ACTA2, ACTN1, ACY1, ADGRG1, ADGRL4, ADH5, ADH6, ADI1, ADM, AFM, AGXT, AHCY, AHNAK, AHNAK2, AIFM1, AKR1A1, AKR1B1, AKR7A2, AKR7A3, ALAD, ALB, ALDH1B1, ALDH1L1, ALDH2, ALDH3A2, ALDH4A1, ALDH5A1, ALDH6A1, ALDH7A1, ALDH8A1, ALDH9A1, ALDOA, ALDOB, ALDOC, ALOX5, ALOX5AP, AMT, ANGPT2, ANGPTL2, ANGPTL3, ANGPTL4, ANK2, ANK3, ANKRD46, ANPEP, ANXA1, ANXA2, ANXA4, ANXA9, AOX1, AP1M2, AP5M1, APEH, APOC1, APOE, APOH, APOL1, APOLD1, APOM, AQP1, AQP2, AQP3, AQP7, ARG2, ARHGDIB, ARHGEF10, ARL4C, ARPC1B, ASL, ASPA, ASS1, ATP1A1, ATP1B1, ATP5F1A, ATP5MC3, ATP5MJ, ATP5PF, ATP6V0A4, ATP6V0E2, ATP6V1A, ATP6V1B2, ATP6V1D, ATP6V1H, AUH, AXL, AZGP1, BAG1, BASP1, BBOX1, BCL6, BDH2, BDKRB2, BHLHE41, BHMT, BHMT2, BIN1, BIRC3, BLCAP, BPHL, BTG1, BTN3A2, C1QA, C1QB, C1QBP, C1orf115, C3, C3AR1, C7, CA2, CA4, CA9, CALB1, CALML4, CALU, CAPN3, CASP1, CAT, CAV1, CAV2, CAVIN1, CAVIN3, CCDC198, CCL5, CCND1, CD14, CD163, CD2, CD200, CD24, CD34, CD36, CD44, CD52, CD53, CD70, CD93, CD99, CDH16, CDH5, CDHR1, CDK19, CDKN1C, CELF2, CFD, CFI, CHPT1, CHST15, CLCNKB, CLDN10, CLDN8, CLEC2B, CLIC5, CLMN, CLN5, CMC4, COL15A1, COL1A1, COL1A2, COL4A1, COL4A2, COL4A3, COLEC11, COMMD8, COQ9, CORO1A, COTL1, COXFA4, COXFA4L2, CPE, CPT2, CR2, CRIP1, CRIP2, CRYAA, CRYL1, CRYM, CSF1R, CSTA, CTSA, CTSB, CTSH, CTSS, CTSV, CTSZ, CUBN, CXCL14, CXCL9, CXCR4, CYCS, CYFIP2, CYP17A1, CYP27B1, CYP2J2, CYP4A11, CYP4A22, CYP4F2, CYP4F3, DAO, DCXR, DDAH1, DDB2, DDC, DDIT4, DECR1, DEFB1, DEPP1, DEPTOR, DIO1, DIP2C, DLD, DLST, DNAJC12, DNPH1, DPEP1, DPP4, DPYS, DPYSL2, DSP, DUSP1, DUSP9, DYNLT3, EAF2, ECHDC3, ECHS1, ECI2, EDN1, EFHD1, EGF, EGFR, EGLN3, EHD2, EHHADH, EIF1B, EIF4EBP1, ELK3, EMP3, EMX2, ENO2, ENOSF1, ENTPD1, ENTPD5, EPB41L3, EPCAM, EPHX1, EPHX2, ERBB4, ESM1, ESRRG, ETFA, ETNK2, FABP1, FABP3, FABP5, FABP6, FABP7, FAH, FAM171A1, FBL, FBP1, FBXO21, FCER1G, FCGR2A, FDFT1, FDX1, FGF1, FGF9, FGFR3, FH, FHIT, FHL1, FHOD3, FKBP10, FKBP11, FLRT3, FMO1, FMO4, FMR1, FN1, FNDC3B, FOLH1, FOLR1, FRZB, FSTL1, FTCD, FXYD2, FXYD5, G0S2, G6PC1, GABARAPL1, GADD45A, GAL3ST1, GALNT11, GATA3, GATD3, GATM, GBP1, GBP2, GCH1, GCHFR, GGH, GGT1, GGTLC1, GHITM, GIMAP6, GIPC2, GJA1, GJB1, GK, GLB1L2, GLDC, GLRX5, GLS, GLYAT, GM2A, GMFG, GNB5, GNG11, GOT1, GPC3, GPD1, GPD1L, GPNMB, GPR137B, GPX3, GRAMD1B, GRB14, GRHPR, GSN, GSTM3, GUCY1B1, GZMA, H2BC12, HADH, HAGH, HAO2, HCK, HCLS1, HDHD3, HEY1, HGD, HIBCH, HIGD1A, HILPDA, HK1, HK2, HLA-B, HLA-C, HLA-DMA, HLA-DMB, HLA-DPA1, HLA-DPB1, HLA-DQB1, HLA-DRA, HLA-E, HLA-F, HMGCL, HOXA9, HPCAL1, HPD, HPGD, HPN, HRG, HSD11B2, HSP90AA1, HSPA2, HSPA9, HSPB8, HSPG2, HYAL1, ICAM2, ID3, IDH1, IFI16, IFI27, IFITM1, IFITM2, IFNGR1, IGFBP2, IGFBP3, IL10RA, IL17RB, IL4R, INHBB, IQGAP2, IRF8, ISCU, ISG15, ISG20, ISOC1, ITGA5, ITGB2, ITPR3, JAG1, JAG2, KCNJ1, KCNJ15, KCNJ16, KCNK5, KCNMA1, KHK, KIF13B, KL, KLHL3, KLK1, KNG1, KYNU, LAIR1, LAMA4, LAMC1, LAMP1, LAMP2, LAMTOR5, LAPTM5, LARP4, LCP2, LDHA, LDHB, LGALS1, LGALS2, LGALS9, LGMN, LIPA, LOX, LOXL2, LPCAT1, LRP2, LRRC19, LRRC41, LST1, LY86, LY96, LYN, LYZ, MACROD1, MAFB, MAL, MALL, MAN1A1, MAN1C1, MAN2B1, MAOA, MAP1B, MAP7, MARCKS, MCAM, MCCC1, MCM5, MDH1, MECOM, MEF2C, MEST, MET, MFAP3L, MFHAS1, MFSD12, MGAM, MME, MMP9, MMUT, MPC1, MPDZ, MRPL34, MS4A4A, MS4A6A, MSMO1, MSRA, MST1, MT1E, MT1F, MT1G, MT1H, MT1HL1, MT1X, MT2A, MTARC2, MTCH2, MTHFD1, MTHFS, MXI1, MXRA7, MYO6, MYOF, NAT8, NAV2, NBL1, NCOR2, NDNF, NDUFS1, NDUFS8, NEDD4L, NETO2, NHERF4, NIBAN1, NINL, NNMT, NOL3, NOTCH3, NOX4, NPHS2, NPL, NPR3, NPTX2, NQO2, NR3C1, NUDT9, OAT, OGDH, OGDHL, OLFML2A, OLFML2B, OSBPL8, OXCT1, PAH, PALM, PAPPA2, PARM1, PBLD, PBX1, PC, PCBP2, PCCA, PCCB, PCDH17, PCK1, PCK2, PCP4, PCSK1N, PCSK6, PCYOX1, PCYT2, PDGFD, PDHA1, PDHB, PDIA5, PDK2, PDLIM1, PDSS2, PDZK1, PDZK1IP1, PEBP1, PECAM1, PEPD, PFKFB2, PFKM, PFKP, PFN2, PHB1, PHGDH, PHKA2, PHYH, PIPOX, PKLR, PKM, PKN2, PKP4, PLAT, PLCB1, PLCL1, PLEKHB2, PLEKHO1, PLG, PLIN2, PLK2, PLOD2, PLP2, PLPPR1, PLVAP, PLXND1, PMP22, PNMA2, PNP, PODXL, POR, PPA2, PPARGC1A, PPM1A, PPM1H, PPP1R1A, PPP1R3C, PRDX3, PRDX4, PRKCA, PRKCH, PRKCZ, PRNP, PROC, PRODH2, PROZ, PRSS23, PSAT1, PSMB10, PSMB8, PSMB9, PTGER3, PTH1R, PTP4A3, PTPN12, PTPN3, PTPN4, PTPRC, PTPRD, PTPRE, PTPRO, PVALB, PXDN, PXMP2, PYCARD, PYGL, QDPR, QPRT, RAB11FIP3, RAB17, RAB29, RAB31, RAB40B, RAC2, RALYL, RAP1GAP, RARRES2, RASSF2, RBM47, RCAN1, RDH11, RETSAT, RFTN1, RGCC, RGN, RGS1, RGS10, RGS3, RGS5, RHCG, RIDA, RNASE6, RNASET2, RNF186, RPL36, RPS19, RTP4, RUNX1, RUNX3, S100A10, S100A2, S100A8, SC5D, SCAP, SCARB1, SCD, SCNN1A, SDC1, SDHB, SDHC, SDHD, SEC61G, SEL1L3, SELENBP1, SEPHS2, SERPINA5, SERPINA6, SERPING1, SFRP1, SH3BGRL3, SH3GL2, SH3YL1, SHMT1, SHMT2, SIGIRR, SIRPA, SLA, SLAMF8, SLC12A1, SLC12A3, SLC13A1, SLC13A3, SLC16A3, SLC17A1, SLC1A1, SLC1A3, SLC22A11, SLC22A2, SLC22A6, SLC22A7, SLC22A8, SLC25A10, SLC25A36, SLC25A4, SLC25A44, SLC25A5, SLC27A2, SLC2A3, SLC2A9, SLC30A9, SLC34A1, SLC38A1, SLC39A4, SLC3A1, SLC3A2, SLC4A1, SLC4A4, SLC5A12, SLC5A2, SLC6A3, SLC7A7, SLC7A8, SLC7A9, SLIT2, SOBP, SOD1, SOD2, SORD, SPAG4, SPAG5, SPARC, SPARCL1, SPCS1, SPINK1, SPP1, SRGN, SSPN, STAB1, SUCLA2, SUCLG1, SUCLG2, SUGCT, SULT1C2, SUOX, TACSTD2, TAGLN2, TAP1, TAPBP, TBC1D1, TBC1D9, TBL1X, TCEAL2, TCF4, TCIRG1, TGFA, TGFB1, TGFBI, TGFBR3, TGM2, THY1, TIE1, TIMP1, TKFC, TLN2, TLR3, TM7SF2, TMCC1, TMEM140, TMEM45A, TMSB10, TMT1A, TNFAIP6, TNFAIP8, TNIP1, TOB1, TOP1, TOX3, TPM1, TRAF3IP2, TREH, TREM2, TRIB3, TRIM2, TRIM22, TRPM3, TSPAN8, TSPYL1, TST, TTC38, TUBA1A, TUBB2A, TUBB6, TUFT1, TYMP, TYROBP, UBE2L6, UCP2, UGT2B28, UMOD, UNC5B, UPB1, UQCRC1, UQCRFS1, UQCRH, USP2, VAMP5, VCAM1, VCAN, VDR, VEGFA, VIM, VOPP1, VSIG4, VWA8, VWF, WIPF1, WLS, WNK1, WT1, XPNPEP2, YBX3, YWHAH, ZGPAT, ZNF395

Column: pone.0119765.s002.xls-Sheet1-Gene_Symbol_GSE6344
Genes (1150): A1CF, A2M, ABAT, ABCA1, ABCB1, ABCC3, ABCC6, ABCG1, ABHD14A, ABLIM3, ACAA1, ACAD8, ACADM, ACAT1, ACKR3, ACLY, ACO1, ACOT11, ACOT13, ACOX1, ACOX2, ACP3, ACSF2, ACSM3, ACTA2, ACTB, ACTN1, ACTR3, ACY1, ADAM10, ADAM9, ADAMTSL3, ADGRG6, ADGRL4, ADH6, ADI1, ADM, AEBP1, AFM, AGXT, AHCY, AHNAK, AHNAK2, AHR, AIDA, AKAP12, AKR1A1, AKR7A3, ALAD, ALB, ALDH18A1, ALDH1A2, ALDH1B1, ALDH1L1, ALDH2, ALDH3A2, ALDH4A1, ALDH5A1, ALDH6A1, ALDH8A1, ALDOA, ALDOB, ALDOC, ALG13, ALOX5, ALOX5AP, ALPL, ANGPT2, ANGPTL2, ANGPTL3, ANGPTL4, ANK2, ANK3, ANKRD36B, ANPEP, ANXA1, ANXA2, ANXA4, ANXA9, AOX1, AP1M2, AP1S2, AP3S1, APEH, APOC1, APOD, APOH, APOLD1, APOM, APOO, AQP1, AQP2, AQP3, AQP6, AQP7, ARG2, ARHGAP15, ARHGAP24, ARHGAP25, ARHGDIB, ARHGEF10, ARL4C, ARNT2, ARPC1B, ARPC5, ASAP1, ASS1, ATG12, ATP11A, ATP1A1, ATP1B2, ATP2B4, ATP6V0A4, ATP6V0E2, ATP6V1B1, AUH, AXL, AZGP1, BACH1, BAZ1A, BCAM, BCKDHB, BCL2, BCL6, BDH1, BDH2, BDKRB2, BHLHE41, BHMT, BHMT2, BIRC3, BLTP2, BNIP3, BNIP3L, BPHL, BST2, BTBD3, BTG1, BTN2A2, BTN3A3, C1QA, C1QB, C1R, C1S, C1orf115, C3, C7, CA4, CA9, CALB1, CALCRL, CALD1, CALML3, CALU, CANX, CAPN3, CASP1, CASR, CAT, CAV1, CAV2, CAVIN1, CAVIN3, CBFB, CBLB, CCL2, CCL20, CCL4, CCL5, CCND1, CCND2, CCR2, CD14, CD163, CD200, CD24, CD302, CD34, CD36, CD37, CD40, CD44, CD47, CD48, CD52, CD53, CD58, CD70, CD74, CD86, CD93, CD99, CDC50B, CDH11, CDH16, CDH5, CDH6, CDK18, CDK19, CDKN1B, CDKN1C, CEBPB, CEL, CELF2, CEP170, CHL1, CHST15, CHSY1, CKLF, CLCNKB, CLDN10, CLDN16, CLDN8, CLDND1, CLEC2B, CLEC7A, CLIC1, CLIC5, CLK4, CLMN, CLU, CMC4, CNOT2, CNOT8, COBLL1, COL15A1, COL1A1, COL1A2, COL21A1, COL3A1, COL4A1, COL4A2, COL4A3, COL5A2, COL6A2, COL6A3, COLEC11, CORO1A, CORO1C, COXFA4L2, CP, CPE, CPM, CPT2, CRIP1, CRYAA, CRYL1, CRYM, CSF1R, CSF2RB, CSTA, CTDSPL, CTSB, CTSH, CTSS, CTSV, CTSZ, CUBN, CWH43, CX3CR1, CXCL10, CXCL12, CXCL9, CXCR4, CYFIP2, CYLD, CYP17A1, CYP1B1, CYP27B1, CYP2B6, CYP2J2, CYP4A11, CYP4A22, CYP4F2, CYP4F3, DACH1, DAO, DARS1, DCLK1, DCN, DCUN1D4, DCXR, DDB2, DDC, DDIT4, DDX18, DDX41, DEFB1, DEGS1, DENND5A, DEPP1, DERL1, DHRS11, DHTKD1, DIAPH2, DIO1, DIRAS2, DKK3, DNAJC12, DNASE1, DNPH1, DOCK2, DOCK4, DOCK9, DPEP1, DPYS, DPYSL2, DRAM1, DSE, DSP, DUSP1, DUSP9, EAF2, ECHDC3, ECHS1, ECI2, EDN1, EDNRA, EDNRB, EEF1D, EFEMP2, EFHD1, EFHD2, EFNA1, EFNB2, EGF, EGFR, EGLN3, EHD2, EIF2AK3, ELF1, ELF4, ELF5, ELK3, EMP3, EMX1, ENO1, ENO2, ENPP1, ENPP2, ENTPD1, ENTPD5, EPB41L2, EPB41L4B, EPCAM, EPHX2, ERAP2, ERBB4, ERG, ESM1, ESRRG, ETFB, ETNK2, ETS2, EVI2A, EVI2B, EVL, EXOC1, F11, F8, FABP1, FABP5, FABP6, FABP7, FAM13A, FAM171A1, FANCL, FAS, FBN1, FBP1, FCER1G, FCGR2A, FCGR3B, FERMT1, FGF1, FGF9, FHIT, FHL1, FHL2, FHOD1, FHOD3, FKBP11, FKBP1A, FLRT3, FLT1, FMO1, FMO2, FMO4, FMO5, FN1, FNDC3B, FOLR1, FOXC1, FOXI1, FOXJ3, FRYL, FRZB, FSTL1, FTCD, FUT3, FUT6, FXYD5, FZD1, G0S2, G6PC1, GABARAPL1, GABRA2, GABRE, GADD45A, GAL3ST1, GALNT1, GALNT11, GAPDH, GAS1, GATA3, GATD3, GATM, GBP1, GBP2, GC, GCAT, GCDH, GCH1, GGH, GIMAP4, GIMAP5, GIMAP6, GIT2, GJA1, GJB1, GK, GLDC, GLIPR1, GLRX5, GLS, GLYAT, GM2A, GMCL1, GMFG, GMPR, GNB1, GNG11, GP2, GPC3, GPC5, GPD1, GPD1L, GPNMB, GPR65, GPX3, GRB10, GRB14, GRHPR, GRK5, GSAP, GSN, GSTA1, GSTM3, GUCY1B1, GZMA, GZMK, H2BC12, H2BC12L, HADH, HAGH, HAO2, HCK, HCLS1, HDHD3, HEY1, HHEX, HHLA2, HIBCH, HILPDA, HK2, HLA-B, HLA-C, HLA-DMA, HLA-DMB, HLA-DPA1, HLA-DPB1, HLA-DQB1, HLA-DRA, HLA-DRB1, HLA-E, HLA-F, HLA-G, HLX, HMGB2, HMGCS2, HMOX1, HNRNPA1, HNRNPD, HOMER1, HOXB6, HPCAL1, HPD, HPGD, HRG, HS2ST1, HSD11B2, HSPA13, HSPA2, HSPA6, HSPB8, HSPG2, HTATIP2, HYAL1, ICAM1, ICAM2, ID3, IDH1, IDH2, IER5, IFI16, IFI27, IFI44, IFI44L, IFITM1, IFITM2, IFITM3, IFNGR1, IGF1R, IGF2BP2, IGFBP2, IGFBP3, IL10RA, IL10RB, IL17RB, IL32, IL4R, IL7, IL7R, INHBB, INPP5D, INPP5J, INSIG2, IQGAP2, IRF1, IRF7, ISG15, ISG20, ITGA4, ITGA5, ITGB1, ITGB2, ITM2A, ITPR3, JAG1, JAG2, JAK1, JUN, KCNJ1, KCNJ15, KCNJ2, KCNK10, KCNK3, KCTD3, KCTD9, KDELR2, KDM3A, KDR, KHK, KIAA0930, KIF13B, KIF2A, KL, KLHL3, KLK1, KMO, KNG1, KRT18, KRT8, L1CAM, LAD1, LAMA4, LAMC1, LAMP2, LAPTM5, LCP2, LDB2, LDHA, LDHB, LEPROTL1, LGALS1, LHFPL6, LHPP, LIPA, LOX, LOXL2, LPAR6, LPCAT1, LPGAT1, LRRC19, LRRC41, LST1, LXN, LY86, LY96, LYN, LYST, LYZ, MACROD1, MAFB, MAGI2, MAL, MAN1C1, MAOA, MAP1B, MAP3K7CL, MAP4K4, MAPK1, MAPRE2, MARCKS, MARCKSL1, MBNL1, MCAM, MCL1, MCM2, MCM5, MDFIC, MECOM, MEF2C, MEST, MET, MFAP3L, MFSD12, MME, MMUT, MNDA, MOB4, MOCS1, MPC1, MPPED2, MPZL2, MS4A4A, MS4A6A, MSR1, MSRA, MT1E, MT1F, MT1G, MT1H, MT1HL1, MT1X, MT2A, MTARC2, MTCL1, MTDH, MTHFD2, MTTP, MUC1, MYBL1, MYC, MYCN, MYO1F, MYO6, MYOF, N4BP2L1, NAB1, NAMPT, NAP1L1, NAT8, NAV2, NBN, NCF2, NCK1, NCOR2, NDNF, NEDD4L, NELL1, NEMP1, NETO2, NFASC, NFKBIE, NHERF4, NIBAN1, NID1, NID2, NINL, NKG7, NLGN1, NMI, NNMT, NOL3, NOTCH4, NOX4, NPC1, NPHS1, NPHS2, NPL, NPR3, NPTX2, NQO2, NR1H4, NR3C1, NRP1, NUCB2, NUDT4, NUP107, NUPR1, NUSAP1, OAS1, OAT, OBI1, OGDHL, OLFML2A, OLFML2B, OXCT1, P4HA1, P4HB, PAH, PAK2, PALM, PAPPA2, PARM1, PARP12, PBLD, PC, PCBP2, PCCA, PCCB, PCDH17, PCDH9, PCK1, PCK2, PCLAF, PCP4, PCSK1N, PCSK6, PCYOX1, PCYT2, PDE1A, PDGFD, PDGFRA, PDIA5, PDLIM1, PDZK1IP1, PEA15, PEBP1, PECAM1, PEG3, PELI1, PELO, PEPD, PER2, PERP, PFKFB2, PFKP, PFN2, PGBD5, PGF, PGK1, PHACTR2, PHGDH, PHKA2, PHYH, PIEZO2, PIK3R3, PIPOX, PJA2, PKLR, PKM, PKP4, PLA1A, PLAGL1, PLAU, PLCB1, PLCB4, PLCG2, PLCL1, PLEKHO1, PLG, PLIN2, PLK2, PLOD2, PLP2, PLPBP, PLPP1, PLPP3, PLPPR1, PLSCR1, PLVAP, PLXNB1, PLXNC1, PLXND1, PMP22, PNMA2, PNP, PNPLA3, POGLUT2, PON2, POSTN, PPARGC1A, PPFIA4, PPM1H, PPP1R16B, PPP1R1A, PPP1R3C, PRC1, PRDX4, PRKCH, PRKD2, PROC, PRODH2, PROS1, PROX1, PROZ, PRSS23, PRUNE2, PSMB10, PSMB8, PSMB9, PTGDS, PTGER1, PTGER3, PTGS1, PTH1R, PTPN12, PTPRC, PTPRD, PTPRE, PTPRK, PTPRM, PTPRO, PUS7, PVALB, PXDN, PYCARD, PYGL, QDPR, QKI, QPRT, RAB11FIP3, RAB17, RAB25, RAB29, RAB31, RAC2, RALGPS1, RALYL, RAP1GAP, RAP2B, RAPGEF3, RAPGEF5, RARRES2, RASA1, RASGRP1, RASL11B, RASSF2, RB1, RBM3, RBM47, RBP4, RCBTB2, RCN1, RDH11, RECQL, REG1A, REN, RENBP, RESF1, RFTN1, RGCC, RGN, RGS1, RGS10, RGS5, RHBDF2, RHBG, RHCG, RHOBTB3, RIDA, RIT1, RNASE6, RNASET2, RND3, RPA1, RPL36, RPS19, RPS2, RRAD, RSL24D1, RTP4, RUNX1, S100A10, S100A11, S100A2, S100A8, SAP30, SCARB1, SCD, SCGN, SCN3A, SCNN1A, SCNN1B, SEC31A, SEC61G, SEL1L3, SELENBP1, SEMA3B, SEMA6A, SERPINA5, SERPINA6, SERPINB1, SERPINB9, SERPINE1, SERPING1, SERPINH1, SERTAD2, SEZ6L2, SFRP1, SH2B3, SH3BGRL3, SH3GL2, SH3GLB1, SH3YL1, SHC1, SHMT1, SHMT2, SIGIRR, SIM1, SIM2, SIRPA, SKAP2, SLA, SLAMF8, SLC12A1, SLC12A3, SLC13A1, SLC13A3, SLC15A2, SLC15A3, SLC16A1, SLC16A10, SLC16A3, SLC16A7, SLC17A1, SLC17A4, SLC19A2, SLC1A4, SLC22A11, SLC22A6, SLC22A7, SLC22A8, SLC25A10, SLC25A5, SLC27A2, SLC27A3, SLC2A1, SLC2A3, SLC34A1, SLC35G2, SLC38A1, SLC38A2, SLC39A4, SLC43A3, SLC4A1, SLC4A4, SLC5A12, SLC5A2, SLC6A3, SLC6A8, SLC75A1, SLC7A7, SLC7A8, SLC7A9, SLIT2, SMARCC1, SMC4, SMPDL3A, SMYD2, SNRPD1, SNX10, SOBP, SOD2, SORBS1, SORD, SOSTDC1, SOX9, SP3, SPAG4, SPAG5, SPARC, SPARCL1, SPHK2, SPINK1, SPON2, SPRY1, SPRY4, SPTBN2, SQOR, SRGN, SSPN, SST, ST6GALNAC2, STAB1, STAG1, STAT1, STC1, STC2, STK10, STRA6, STX4, SUCLG1, SUCLG2, SUGCT, SULF1, SULT1C2, SUOX, SWAP70, SYNM, TACSTD2, TAF1D, TAGLN2, TAP1, TAPBP, TASOR2, TBL1XR1, TCEAL2, TCERG1, TCF21, TCF4, TCIRG1, TDG, TENM1, TES, TFAP2A, TFAP2B, TFCP2L1, TFPI2, TGFA, TGFB1, TGFBI, TGFBR3, TGM2, THEMIS2, THY1, TIAM1, TIE1, TIMP1, TKFC, TLN2, TLR2, TLR3, TM4SF1, TM6SF1, TMCC1, TMED2, TMEM123, TMEM135, TMEM140, TMEM204, TMEM43, TMEM45A, TMEM47, TMEM87A, TMPRSS2, TMSB10, TMX1, TNFAIP3, TNFAIP6, TNFAIP8, TNFRSF10B, TNFRSF14, TNIP1, TOP2A, TOX3, TPCN1, TPD52L1, TPK1, TPM1, TPM2, TPSAB1, TPSB2, TRAF3IP2, TRAM1, TREH, TREM2, TRIB3, TRIM2, TRIM22, TRIM9, TRPM3, TSPAN13, TSPAN4, TSPAN8, TSPYL5, TST, TTC38, TTC39A, TUBA1A, TUBA1B, TUBA1C, TUBAL3, TUBB, TUBB2A, TUBB2B, TUBB6, TYMP, TYMS, TYRO3, TYROBP, TYRP1, U2SURP, UBA5, UBE2D2, UBE2I, UBE2J1, UBE2L6, UCHL1, UCP2, UGT2A3, UGT2B28, UMOD, UPB1, UQCRC1, USP2, VAMP3, VAMP5, VASH1, VCAM1, VCAN, VDR, VEGFA, VIM, VOPP1, VSIG4, VTCN1, VWF, WAPL, WIPF1, WLS, WNK1, WT1, XAF1, XPNPEP2, YBX3, YEATS2, YWHAH, YWHAZ, ZBTB1, ZEB1, ZGPAT, ZNF267, ZNF292, ZNF395, ZNF532, ZNF91, ZYX
